Paper: PMC11652367
Gene lists read by software from the paper's tables and supplementary files (Rummagene). Names were converted to human gene symbols, whatever the organism studied; row order is not kept.

Column: Table1.docx-0-Genes; DataSheet1.docx-0-Genes
Genes (6): OSMR CD36 PLSCR3 BEX2 CASP2 FASN

Column: Table2.xlsx-Sheet2-Unnamed_1
Genes (1313): AIFM3 STAT6 MITF VHL SGK1 EP300 BMX TNFRSF10D PPM1A YY1 PSMD2 CYP2E1 PRF1 PRDX6 CCNA2 AHR API5 CARD14 S100A8 VEGFA CD5L MAP4K4 MAPK8 AREL1 MMP1 GSDMD CASP1 GLRX2 DFFA MAP3K11 CCND3 STK17A MAP2K3 TP53BP1 CAMK2G ACTA2 DNTT STPG1 TRIB3 CCR7 BAG1 PAX2 DUT CDK4 GDF15 SLC25A4 SRSF2 RASGRP1 FAF1 NRP2 RPS3 RIPK1 PPP5C S100A4 IL6ST LCK BCAR1 HSP90AA1 DAPK3 CTSG CD80 UGCG HMGA1 NOL3 PSMC4 CYLD ATM FAIM HIPK1 ETS1 PCNA NDRG2 MAP2K7 CDKN2B FAP PSIP1 LGALS1 LALBA IL10 PRDX5 THBS1 CTBP1 GHRL HSP90AB1 DAB2IP AFP TLR2 IGF1R CERKL MKI67 TRAF3 THAP1 SIK2 DCAF1 ECSCR CYCS BCL2L11 LGALS3 CHUK F2R SUMO1 PHLPP1 PGF CLSPN TGFB1 CDK1 PARL CDKN3 LMNB1 LATS2 PDCD6 PDCD4 EGR1 LTF PPP2CA ERBB3 ERBB2 NME1 PDGFB HOXA5 BIK DAXX CSRNP1 CSF1 PARP1 PPP1R15A PRKCI HTATIP2 TYMP PPID CLU STAT3 CELF2 CDK11B SIRT3 ULK1 KHDRBS1 SPHK2 SHC1 SMAD3 TF CXCR3 ZAP70 CASP8 NOP53 UNC5D APBB1 IFI6 FLT3 RIGI RELA CSF2 AATF NCAM1 JUN PPT1 NRP1 HYOU1 DPP4 AKT3 TUBA1B CCND1 TNFRSF1B UCP2 PRDX1 EIF4E PSMD4 PDCD1 YAP1 TNFRSF9 SOS1 MADD DIABLO EPO STK3 HSP90B1 BIRC3 TP53AIP1 ANGPT2 ARRB1 GZMA GNAS MUC1 EZR TSPO SOX2 TNFRSF8 ITGAV CCL2 MAP2K2 BNIP3 ALOX15 GPT PPP1CA ODC1 MAP3K3 VIM YWHAH MVP CSNK2A2 PPARA CASP8AP2 ANXA2 MAP3K4 NOD2 CASP4 PTPN6 KLF5 CTNNA1 TNFAIP3 CIDEB SPHK1 PYCARD PEBP1 AGTR1 E2F4 TNFSF4 SFN NOS3 CXCR4 IL13 CASP3 PAK4 MRPL41 PRKACB CDK6 IL7R CD44 ATP8A1 PLEKHO1 H2AX IRF7 KDR CALM1 UBE2D2 AGT PIK3R1 NDUFA13 NFATC1 ENDOG PEA15 RAC1 H1-5 PDGFRA SYK BID RHOA ZBTB17 FLT4 KLF6 PLAU AREG TXNRD1 PPM1L JADE1 RNF31 BAG5 CIAPIN1 GAS1 BMI1 FYN P2RX7 EPHA3 PTCH1 RPSA THOC1 MMP9 FGFR2 CHEK2 DNASE1 F2RL1 IFNB1 RHBDD3 THAP3 ERBB4 STK11 CNR2 BAG6 CXCL10 EIF4G2 RPS6KA1 PSMC3 JUND RIPK3 PDCD10 FOXA1 NRAS FHIT MELK EGLN3 HLA-G APAF1 MAPT TFAP2A SLC9A1 MYCN TNFRSF21 PRDX3 TNFRSF10B IFI27 CD28 DLC1 PDCD5 BEX3 ITIH4 FCGR3A CDC25C IFIH1 THAP2 HSF1 DDX5 NOX4 SLK LTBR TNFRSF1A PLCG1 LATS1 XBP1 EAF2 ALK TRPV1 KMT2A UBE2D3 RBX1 PPP2R1A AGAP2 PPM1D HNRNPA1 NFKBIB SEMA5A PDCD6IP RAF1 MPO GIMAP5 MAGT1 PHLDA2 HTT FGF4 PIN1 PPP2R2B FOXM1 PRKCQ GAS6 CLN3 CENPS TRAF6 PTPN13 PRTN3 DNAJB13 RIPK2 GSK3A HSPA8 PTTG1 STMN1 CRADD DNM1L EIF2AK3 IL15 CAPN2 LDHA EIF2AK2 IL18 PDK1 TLR4 KRT8 RPS6KA2 JAK2 WWTR1 HCK MGMT CIB1 LMTK1 CD69 ITGAM ASAH1 RTN4 CFL1 NOTCH1 GADD45B BIRC7 IL2 PARK7 BAG3 GOLGA2 PAK2 PRKRA PSMD9 SREBF1 EIF4EBP1 SFPQ BTK MT-CYB MLH1 BMF JUP CAT NME2 RAD51 RPS6KA3 TOP2A BCL2 ATF6 DNMT1 PLK1 SAP18 RASSF5 PEG3 MIF SMN1 CD38 PRL EIF4G1 SATB1 RB1CC1 XIAP SKP2 STAT1 ICAM1 EDN1 ANXA5 SYVN1 TRADD IL1A GSDME PKM PRKD1 IRF3 MFN2 XAF1 CCN1 PIM2 PRPF8 ELK1 TSC22D1 FGF14 BCL2L15 THPO AEN FOS CASP10 ADA APEX1 TIMP1 RELB IDO1 AXL PMAIP1 SPATA3 CDC25A PTGS2 KRT18 HELLS TGFA TMBIM6 IAPP UACA ATRAID ETS2 PEG10 CARD8 CD4 KAT2B CERK KRIT1 CTNNB1 CALM2 BNIP3L HRK MAPK13 GAST APIP PRKG1 GAS2 CASP5 SOAT1 TIA1 CD247 SQSTM1 PIK3CA RPS6KB1 MAP2K4 MAPK11 SFRP4 MOB1A HNRNPK GDNF BMP4 PTGS1 RXRA TNFRSF25 ERN1 IGF2R RNF13 HUWE1 DIDO1 MMP14 GFAP CCND2 FBXW7 GSR CTRL INSR OSMR CDC42 SH2D1A PPM1G PSMC6 ITGB2 TNFRSF12A PEBP4 EIF3A CD274 MAD2L1 NUDT6 IKBKB NAIP RUNX3 SMAD4 SLC25A5 PRKCG TSC1 PDCD2 CANX TOPBP1 SOD2 TNFRSF17 CSRNP3 IL24 MAP3K1 EIF5A CENPS-CORT CIP2A PTK2B MDM2 PSMD13 EPOR CYP1B1 BCL2L14 ABCB1 CCNB1 PRKDC BUB1B LRRK2 TGFBR1 IKBKE PRKACA SLC2A1 CHEK1 IL11 BARD1 EI24 YWHAQ CAPNS1 MAP2K6 GDF6 TSC2 FGFR3 MMP2 BRAF CCNG1 CSF3 PLG DHCR24 ARNT FGFR4 NIBAN1 TP53INP1 CD8A VDAC2 STEAP3 IL5 MAGEH1 TIAL1 STAT5B FKBP8 ID3 SLC25A11 GPX1 SETD2 NLRP10 MYC RET SIX1 TFDP2 PSEN1 GABARAP HBEGF TICAM1 DSG1 PSME3 PML LCN2 AMBRA1 HIPK3 ITGB3BP MAPK9 MAP1LC3A SLC25A6 ZC3H12A HMGB1 UXT CDK11A SELP NGFR ATR MUC4 PXN MET PTPRC HAX1 MAP3K15 BRCA1 TOP1 HK2 ATF3 PPARGC1A DUSP1 PIK3C3 TXN2 BCL2L12 PPP3CA ERCC2 IL17A SIAH1 MAPK3 HMGCR FASLG LMTK2 ITGB4 GJA1 PTEN IL4 PPP3CC ZEB1 HMGB2 REL NME5 AIFM1 SOD1 NPPA DUSP19 GCG BNIP1 HLA-C FOXP3 IL3 CIDEA ADIPOQ CASP2 NDRG1 TG SNAI2 BCL6 BAG4 PTHLH XRCC1 XDH DCC CAAP1 CRIPTO FOXP2 BCL2A1 CCNE1 ID1 TNFRSF18 ROCK1 PRDX2 JAK1 PPP1R13L PPARD NIBAN3 PDGFRB PLAUR PTK2 UHRF1 STUB1 HMGA2 NR3C1 TTF2 AVEN CASP12 PIK3R3 ABCG2 PKN1 TUBB XPO1 TUG1 CEACAM1 IL7 SHH ASAH2 GADD45G TPP2 ING1 MAP3K6 EGF RYBP RPS16 BCL10 WWOX NOD1 ARRB2 ATF4 CDK5R1 S100A9 OPA1 CREB1 DCK ABCC1 UNC5C H1-1 TGFB3 BMP2 EIF2S1 NUMA1 ITGB1 ACVR1C TIMP2 WEE1 UBD MTDH HSPB2 HGF IRF1 TNFSF11 TNFSF13 TYMS SPARC SIVA1 GAL HBB NPM1 TNFSF8 ALPP PLA2G4A MAP3K5 NQO1 YBX1 ACP1 CDH1 IFT57 RUNX1 TFRC HSPA5 IL1R1 DAP IL1RN IL21 TRIM28 SMAD7 XRCC5 HTRA2 BFAR PPM1F APOE DAD1 EZH2 NTRK1 NOTCH3 TUBB3 DFFB PRKN DNAJA1 MAPK12 MECOM H4C16 RARG MAPKAPK2 KLF10 KLK3 RB1 RARA ANGPT1 GLI1 MTOR ESR1 MCM2 RNF34 NLRP1 TAB1 ITGA6 IFNG PRNP NOS1 SH3GLB1 SIRT6 RASSF1 BCLAF1 GCLC GDF2 ACHE KAT5 STAT5A OGG1 MAPK1 DYNLL1 CDKN1B CFLAR NLRP3 MMP7 HDAC3 KL FGF1 PIDD1 PHLPP2 CD19 SMPD2 FIS1 GATA4 RNF144B ADK HSPD1 RUVBL2 RTN3 DPF2 TRPM2 MAP3K7 IER3 ELANE TNFRSF13B KEAP1 AKTIP PDP1 MXD1 PSMB8 IGFBP5 OMA1 HLA-B ATF2 PARM1 DEDD CUL1 COX5A EPAS1 PPP1R13B TNFSF15 GSK3B EEF1A1 HDAC9 ZFAT LRBA UBE2D1 PSEN2 TNFSF12 GRB2 SEMA3A EGFR BAK1 CTTN RNF7 TFDP1 E2F3 BOK TNFRSF13C DDB2 PIK3CG IRS1 RAG1 DRAM1 CARD11 BBC3 NTF3 STK17B CD36 AGER PDPK1 CSE1L OLR1 RNPS1 BCL2L13 COL4A2 HRAS TP53BP2 ERCC1 PSMC5 LGALS9 IGFBP3 RALA NTRK3 HDAC2 IVL HLA-DQB1 SERPINB5 CTSB TLR9 UNC5B TWIST1 CSNK2A1 IRAK1 PTPMT1 ING3 CNR1 BIRC5 SEPTIN4 BCL2L2-PABPN1 CR2 PSMD10 SMPD1 TERT TNF TXNIP BRCA2 INS SPATA4 FCMR PLEKHF1 TAF6 MAPK8IP1 CASP6 UBE2K PRKAR1A DDIT3 RPS27A RNASEL SFRP1 TRAF2 HLA-A CDKN1A MAX FEM1B EIF3F ACTB NTRK2 VDR CD40 LEP GZMM PROM1 GDF5 DNMT3A CTSL MAP1LC3B PSMC2 PIK3CB LTA STK4 DNASE1L3 ARHGDIB AKT2 CCN4 RARB TNFRSF11A ESR2 CRP CAV1 BCL2L10 MAPK14 CAST DKK1 BLCAP TRAF1 BDNF SNCA PAX3 HSPA9 INPP5D PECAM1 CTLA4 DAPK2 AKT1 HSPA1B SRF NGB PSMD1 CAPN1 MOAP1 NFKBIE TAT GH1 RALBP1 FN1 DDIAS ATG5 DEK GNRH2 BGLAP BEX2 PIK3R2 CALR TKT SMPD3 SERPINF1 SP1 NOTCH2 PAK1 CIDEC C1D WT1 MLKL ITPR3 TNFRSF4 PPIA CXCL12 FAS TGFBR2 TP73 IRS2 TET2 PTPA LMNA KITLG PRKCH ALOX12 PRKCZ CCR5 PRKAB1 GRAMD4 MAVS AURKB PRKAA1 ADM CXCL8 PHLDA1 RUNX2 PRKCD PLSCR3 GFER EBAG9 IL1B KRAS VCAM1 FADD IFIT2 GORASP1 HSD17B10 KPNB1 NFKBIA PRODH VCP HSPB1 TNFRSF11B MAGED1 SRGN MMP3 XRCC6 CDK2 SKP1 ELAVL1 MSH2 CDK7 MCL1 MALT1 TNFSF10 TPX2 SFRP5 CHI3L1 WNT1 TNFAIP8 IL6R HSPA4 ITCH NEDD9 SERPINB9 UBB SPTAN1 HIF1A PRKCA CARD16 HDAC4 ATP2A2 RBM5 MYB LYN STK24 FAIM2 HSPA1A SIRT1 TRAF5 CASP14 TXN IL9 YWHAZ RHOB CTSD DKK3 MEF2A U2AF1 CDKN2A SET NAMPT SOCS3 SFRP2 BSG AR DEDD2 NFE2L2 BCL2L1 STK26 AXIN1 IGF2 NFKB1 MKRN1 TRIM27 KLF4 HDAC1 BCL2L2 MFGE8 CD40LG HMOX1 SOX9 TRAF4 ANXA1 NBN CDK5 UBE3A BCAP31 KLF11 POLR2B PLA2G6 CD47 NME6 SOX4 BIRC6 AIFM2 TNFRSF6B BIRC2 CCAR1 SMAD2 GAB1 PGR PLEKHF2 CD70 SPP1 TGM2 TAX1BP1 AURKA PIK3R4 DSP CREBBP ID2 EPHA2 PPP2R5C FOXO3 NFKB2 PRKCE FASN PDCD7 PTPN3 MAPK7 FLT1 PIM3 DAP3 NAIF1 TP63 CASP7 NTN1 PRKCB IGF1 ACIN1 NDUFS4 IL6 CDK9 YWHAG DAPK1 YWHAB NOS2 CBL BCR TRIAP1 MAP3K14 BAD CCN2 MAP2K1 HDGF ITPR1 CFTR PTRH2 RACK1 NF2 TNIP2 SH3KBP1 CYP1A1 PTN MAP3K2 DNAJA3 GADD45A POU5F1 KNG1 TNFRSF10A FASTK PTPN11 NRG1 TNFRSF10C HSPG2 P4HB FGF2 BECN1 GAPDH SRC SERPINE1 FOXO1 NIBAN2 IFNA1 HIPK2 MYD88 PPP3CB CRYAB NUPR1 ADCYAP1 PLSCR1 MAP2K5 RARS1 APP PAWR UBC CD27 PSMD3 AIMP1 SHISA5 MAPK10 PCSK9 RNF41 E2F2 FGFR1 SELE GSTP1 GZMB PINK1 TLR3 RUVBL1 KLLN C1QBP USP7 ELAPOR2 ILK PIK3CD ANP32A TP53 JAK3 TIMP3 GNLY RFFL ELAPOR1 PTGES PLD1 ING4 GLO1 CCAR2 GNRH1 CCL5 ACTA1 YWHAE BMP6 ALOX5 APC BAX TGIF1 TIGAR CKS1B VEGFC CDIP1 CD14 DDIT4 PHB1 TFPT CEBPA FNIP2 NR1H2 MDC1 F3 HIP1 NFATC2 RAD21 G6PD IRF4 IFNA2 S100B BMP7 TPT1 TANK MAF NR4A1 SORT1 RASSF6 E2F1 VDAC1 PPP3R1 PERP TP53I3 KIT IKBKG TMBIM4 PPARG SAV1 PIM1 IER3IP1 IL31RA PLK3 PPP2CB NGF TGFB2 MYLK TNFSF14 NLRC4 GPER1 FGF7 CDH2 ABL1 UNC5A MEF2D GSN HDAC6 HDAC7 TNFSF13B SOCS1 CASP9 MDM4 USP10 ALB IL2RA NUCLEOLIN MEFV SMARCA2

Column: Table2.xlsx-Sheet2-Unnamed_6
Genes (11): IPMK CASP8 TNF RIPK3 ITPK1 CASP6 CYLD RIPK1 MLKL MAP3K7 ZBP1

Column: Table2.xlsx-Sheet2-Unnamed_11
Genes (31): CASP4 IFI27 CARD8 DPP8 NLRP1 CASP6 GZMA GSDMA NLRP3 GSDMD CASP3 CASP1 NAIP HMGB1 MEFV AIM2 GSDME IL1B DDX3X NLRC4 APIP GSDMC IL18 CASP8 DPP9 GZMB CASP5 ZBP1 PYCARD TRIM21 GSDMB

Column: Table2.xlsx-Sheet2-Unnamed_16
Genes (1324): STAT5A IRF4 LGALS1 DDX5 MAPKAPK2 IL21 CCND2 TXN2 PHB1 MEF2D TRAF1 CASP12 TOPBP1 CTSL MDM4 TP53 CD4 PDCD6IP USP7 CASP8AP2 TLR4 UACA KRIT1 DDIAS TFDP1 FAF1 ELAPOR2 MSH2 KLF11 HTATIP2 UNC5A NAIP GDF6 APAF1 SPATA3 SPTAN1 EI24 TPP2 APIP PSMB8 PCNA BUB1B PDP1 PTN NLRP3 SOX2 NOP53 TNFRSF6B H1-1 OSMR INPP5D HDAC7 CANX MAP3K7 TNF GNRH2 IER3 DNAJA3 RUNX3 TNFSF15 BAG1 MLH1 RALBP1 PERP FGF2 GZMB BAG6 KAT2B BCL2L10 ERBB3 STAT5B ALB MAGEH1 BCAP31 MAP3K6 PXN HSPD1 CHEK2 STK11 MAPK8IP1 SERPINB5 CCND1 IKBKE S100A8 S100A4 CHUK MAF PPP2CA TSC1 TP53AIP1 NOTCH2 HNRNPK SRSF2 HSP90AA1 THOC1 IVL TSC22D1 ROCK1 MYC PTGS2 ACIN1 CD36 SKP1 UBE2K FGF1 KPNB1 PDK1 WNT1 MUC1 NR1H2 SIVA1 NTN1 BCL2L12 TRIM27 YWHAH PRKCG ELAVL1 PAK1 MAPT SIRT1 ADK IL7 IFIT2 FASN CASP5 RB1 CIDEC MECOM NPM1 ITCH CASP2 PDCD1 KRT18 APOE SERPINE1 CSRNP3 THAP1 GADD45A TUBA1B CD80 CAPN1 MET SPHK2 SORT1 ANXA5 DIDO1 DCC ENDOG LMTK2 RIPK3 DKK1 PPID IDO1 EIF2S1 AFP SPATA4 IGFBP5 BLCAP PHLDA1 F3 NBN STK26 PAX3 TXNIP TNFRSF10A GLO1 TRIM21 PLEKHF2 ARRB1 FOXP2 FLT3 CDK11A GOLGA2 FOS RHBDD3 PPARA BMX COL4A2 DIABLO PRTN3 PLEKHO1 CALR MMP9 PRKACB BTK PEG3 MYB BAX LMNB1 MAP2K5 GAS6 PRDX3 IFT57 TNFRSF18 AR CREBBP H2AX KEAP1 TWIST1 CTBP1 KAT5 PRKCH CCN2 IRS1 TRPM2 FLT1 PRDX6 EZH2 TRIAP1 CDKN1A H1-5 PSMD2 PDGFRB PTRH2 EIF3A NDUFS4 HLA-A REL CNR2 PLSCR1 MIF RUVBL2 PLA2G4A PHLPP2 ETS1 PIDD1 GATA4 TMBIM6 MAGED1 UNC5D IRF3 MAP3K11 WWOX CEBPA PIN1 MAPK12 SP1 TRIB3 SELP E2F4 PLAU LTBR PPP2CB PPM1D HBB FHIT STK17B CCAR2 HSPA4 MKRN1 NAIF1 XRCC1 PPP3CA PEBP4 CYP1B1 CD27 HAX1 SLC9A1 PML MALT1 ALOX12 MAX MEF2A NLRP10 ITGB4 CERKL ZBP1 PLK1 CASP4 MAP3K5 GADD45B BCL2A1 UBE2D2 PPP2R2B RUNX1 MAPK11 PRKAR1A PPP1R13L CASP6 HMGB1 PSMC5 RPS6KA1 CDK1 TNFAIP3 TNIP2 CD38 ID2 CENPS PIK3C3 SMAD4 FYN TGIF1 CAPN2 TNFRSF21 SELE ASAH1 PHLDA2 GZMA PPM1G ESR2 ZBTB17 IRAK1 PARK7 FBXW7 PTK2B PSMC6 THAP3 CAST TFDP2 TIA1 ID1 MAP2K7 BCL2L14 CD14 MAPK7 ALOX15 BAG5 BMP7 GPX1 IGFBP3 YBX1 PEA15 MMP2 MAVS BCL2L15 CAV1 GSK3B RIPK2 PSIP1 DAPK3 TRAF2 GRAMD4 DPP9 KHDRBS1 STAT6 HRAS NOTCH1 PRPF8 XRCC5 PRKACA BCLAF1 ASAH2 CDK7 RASGRP1 GPT PSMC4 ITPR3 CTSD CASP8 CXCL8 RAG1 EPO BARD1 HIPK2 IL1B API5 PRKRA TGFB1 CTSG IL6R PRKAA1 MXD1 SOX4 PECAM1 EGFR PLAUR CREB1 BMP2 TAX1BP1 OLR1 SHISA5 RIPK1 BMF SRGN PTK2 KLF4 EIF2AK3 CD19 FGF4 PSMD9 IKBKB STAT1 ALPP TNFSF4 TET2 CCL2 CXCL10 LMTK1 ALK GHRL NIBAN2 SLC25A4 BBC3 PSMD3 ING4 RTN3 LDHA AIFM1 ULK1 CRP PTHLH MAPK9 BCAR1 TLR3 MDC1 FGF14 IL10 TICAM1 MAP3K14 CHEK1 SETD2 LRRK2 TNFSF12 BRAF MAPK3 ARRB2 RHOB NQO1 HDAC9 LMNA CASP9 NTRK1 SLC25A5 NFKBIA MMP7 CIB1 MAP3K4 UBC TGFB2 NRG1 PEG10 GADD45G PRKDC SLC25A6 TIGAR ERBB2 NME5 PPM1L MFGE8 PTCH1 DNASE1L3 CEACAM1 MFN2 UCP2 PTPA PPP1CA CTRL IL13 SOCS1 TLR9 SIK2 TUG1 E2F3 PAK2 RALA RARS1 MITF CARD8 AKT3 AGT IL7R PSMC3 KLF10 YAP1 SPARC CCL5 NIBAN1 CAAP1 ABL1 FAIM SHC1 DUSP19 THPO ITGAV ZEB1 H4C16 CENPS-CORT BNIP1 CALM2 ATM CD274 CD47 G6PD TNFRSF25 HBEGF DPP4 IL24 F2R SAP18 KIT AGER TIAL1 PTTG1 XDH IGF1R CTNNB1 TIMP1 EAF2 EIF4EBP1 BFAR PDCD2 ITGAM PKN1 CCNB1 BSG S100A9 HDAC3 MELK RBM5 BCL6 IRF1 JADE1 HSPA8 TFPT IFNB1 PPARD CCNG1 ECSCR NFKB2 PTEN AKT2 APBB1 DNAJB13 MKI67 PTPN3 IL3 TNFRSF13C HSD17B10 MVP RFFL NFKB1 RNF144B GABARAP NF2 NGF DAP3 HLA-B PIK3R2 BDNF PPP1R13B IL1A PRDX2 HIPK3 PYCARD IL18 BCR SMAD2 SFPQ RAD21 DAPK1 TXN ZC3H12A TFRC LTA MYD88 PLCG1 SEPTIN4 TRAF3 HSPA9 PPARGC1A TRPV1 CD40 STPG1 TNFAIP8 AXIN1 ALOX5 MAP3K2 FOXO1 EBAG9 MAP2K2 U2AF1 GJA1 TAF6 BMP4 HSP90AB1 TAT TG FGF7 CARD11 BEX2 F2RL1 EIF4G2 NFKBIE PPP2R5C NR4A1 GAPDH TLR2 PPP3CB DYNLL1 EGR1 TP53I3 CD247 MEFV ITGB3BP ZAP70 HSPG2 IL11 SFRP4 RNF31 NOTCH3 AEN NFKBIB NUMA1 NFATC2 ING1 RYBP ERN1 FGFR2 HSPA5 ERBB4 YWHAB HMOX1 TNFSF8 ADA DCK SOAT1 ARNT DAPK2 ARHGDIB SIX1 CCNE1 HIPK1 CAMK2G TFAP2A SMARCA2 KRT8 ABCG2 GSDMA CASP7 DNM1L SYK OGG1 FOXM1 RNF34 ABCC1 ACHE PIM2 SFRP1 STK3 FASTK EPOR ITPR1 CLSPN FKBP8 FOXO3 IL2RA IL15 ANP32A PLSCR3 PLK3 NDRG2 LATS1 FIS1 TNFRSF9 GFER ELANE PIM3 YWHAG NRP2 KLLN RBX1 RASSF5 MCM2 CELF2 GAB1 PSMD10 SMPD3 TNFRSF4 ZFAT ACP1 SKP2 TOP1 TUBB3 ATF4 PSMC2 GSN CDK9 PTGS1 BID TNFRSF17 IL2 TYMP PMAIP1 STMN1 AGAP2 RASSF6 UHRF1 BIRC3 PSMD13 IFIH1 JAK3 GSR GDF2 FAP VEGFC LGALS3 HRK CD28 SFN CDKN3 SLC25A11 TP63 PRODH BCL2 ICAM1 SOD2 IRS2 PARL ANXA2 TGM2 PDPK1 KNG1 SRC FAIM2 ITGB1 NOS2 MMP3 CSRNP1 RB1CC1 CD5L UBD PCSK9 CASP3 BRCA2 GRB2 CDK2 MPO TPT1 PPP3CC PINK1 IFNA2 HSF1 BIK VCP NOS3 TNFRSF1A DNTT GSDMB CR2 MAP1LC3B HSPA1A NLRP1 NTRK2 RNPS1 TGFBR2 TPX2 CDKN2B DFFB THAP2 RPSA KLK3 IGF1 IAPP PLG NTRK3 VCAM1 GSDME FOXP3 YY1 SYVN1 CFTR STAT3 VDR SERPINB9 CSNK2A1 EPHA3 PSMD4 IKBKG PGR CDIP1 FADD CCN1 SH3GLB1 PPP1R15A CCAR1 LALBA PTPN13 SMAD7 MAP2K4 DAXX WT1 CIDEB LEP POU5F1 GSK3A AIFM3 NRP1 CSF2 KDR CDH2 LCK UNC5B DEDD PDGFB YWHAZ PKM TP53INP1 SREBF1 HDAC1 MLKL GPER1 SGK1 DEDD2 FCGR3A RAD51 SOCS3 IFNG RPS16 STUB1 RASSF1 RNF13 IL6 ITGB2 ODC1 RPS6KA2 AURKA RAC1 HYOU1 PRKCA MAPK1 PRNP CTLA4 TSPO KITLG PAWR CDC42 ID3 IGF2R CSF3 BIRC6 FASLG CSF1 HGF SMN1 TANK VEGFA GORASP1 GLRX2 ERCC2 CBL TP73 IL1R1 FGFR4 RET WWTR1 HUWE1 MAPK8 TRADD TGFA MAD2L1 P4HB TNFRSF10B NOD1 NDRG1 RARG SLK IL17A TRAF5 BRCA1 CDKN2A DEK ETS2 FN1 PPM1F BGLAP CAT TNFSF13B DNASE1 SIRT6 IER3IP1 JAK2 IFNA1 SET NAMPT IGF2 HSPA1B CRIPTO RUVBL1 TP53BP2 IPMK SH2D1A MAP2K3 CARD16 EEF1A1 PRKCI PIK3CB CCR7 EGLN3 PSMD1 PIK3R4 PPIA DNMT1 BMI1 FCMR GDNF BOK STK24 EP300 ING3 TRAF4 CIP2A TNFRSF11A SLC2A1 DLC1 LRBA MTDH DSG1 SMPD2 HSPB2 E2F1 SOD1 PPM1A CERK MAP3K3 CDK5 CTSB RPS6KB1 PPP2R1A EIF3F NFATC1 NOX4 PDCD7 MTOR BNIP3 SIAH1 LATS2 GSTP1 LTF MAP2K1 PRDX5 EPHA2 CKS1B MUC4 DNAJA1 CDK6 DRAM1 RUNX2 ATF6 SPP1 TGFBR1 EGF PRKCD SMAD3 BEX3 GIMAP5 CDK11B RIGI LYN NIBAN3 CFLAR RELA JAK1 NPPA UXT TNFRSF8 COX5A ERCC1 TUBB RPS3 NCAM1 PAX2 PDCD5 WEE1 E2F2 AMBRA1 CRYAB RAF1 HCK MAP4K4 AVEN GH1 PTPN6 NFE2L2 DDIT3 PTGES MAP3K1 DPP8 PRL CYLD EIF2AK2 TNFSF14 IFI27 TKT CLN3 AATF HDAC2 ITGA6 AURKB GDF5 GNAS GZMM CALM1 BAG4 ADCYAP1 PPT1 PAK4 HDAC4 DPF2 SRF NLRC4 BNIP3L DNMT3A TNFSF13 RHOA MAPK13 BIRC5 UBB LCN2 GAS2 MT-CYB CXCL12 PSEN2 PDCD4 ATP8A1 IL4 PIM1 DSP OMA1 FNIP2 BCL2L2-PABPN1 CXCR3 ANGPT1 NME1 VHL DAB2IP BCL2L11 VDAC2 RNASEL RELB MAP1LC3A TSC2 RACK1 GCG STK17A PRKCZ PTPN11 DHCR24 ELK1 HIF1A ATP2A2 NOL3 BCL2L13 MAGT1 CTNNA1 GAST TRIM28 NGFR STK4 TNFRSF11B S100B P2RX7 DUT CD70 C1QBP CASP10 MDM2 HMGA2 ACVR1C DAP NME6 TNFRSF13B JUP AIMP1 INSR KL HDAC6 SIRT3 PTPRC HMGCR CIAPIN1 PTPMT1 GSDMD TNFSF11 CCNA2 PSEN1 OPA1 PRKG1 SQSTM1 LGALS9 MGMT DAD1 ADM MAPK14 HTT BCL2L2 NUCLEOLIN RARA DDIT4 TRAF6 RNF7 ADIPOQ NUPR1 EDN1 PRKCB NME2 THBS1 PPARG IL9 ELAPOR1 NGB PARM1 NOD2 UBE2D1 GAS1 ILK TIMP2 MYCN IL5 MAP3K15 CASP14 RPS6KA3 GDF15 ITPK1 APP SFRP2 BIRC2 MRPL41 HTRA2 BAD NDUFA13 PPP5C PRF1 BIRC7 AGTR1 PLD1 MAP2K6 PGF TTF2 PHLPP1 BECN1 CNR1 CDK4 SUMO1 PIK3R3 POLR2B AIFM2 ATRAID CLU TERT CCR5 KLF6 PROM1 CDC25A ATR CDK5R1 ACTA2 DDX3X ATF2 PRKD1 TNFRSF1B DDB2 NOS1 EIF5A UBE2D3 HLA-DQB1 PDGFRA SAV1 AREG XPO1 PARP1 PRKAB1 CUL1 SOX9 ACTB HK2 NTF3 CD44 KRAS PIK3CG ITIH4 SMPD1 RPS27A DUSP1 FLT4 HNRNPA1 HELLS XBP1 KLF5 CDKN1B IFI6 HOXA5 CARD14 CYP2E1 PRKN GNRH1 NR3C1 ANGPT2 CTTN UNC5C RXRA TNFRSF12A IL6ST ATG5 PLEKHF1 RTN4 HSPB1 ABCB1 CSNK2A2 PIK3R1 PEBP1 YWHAE CDC25C FAS HIP1 DCAF1 PLA2G6 STEAP3 SEMA3A TYMS TNFSF10 PIK3CD PDCD10 AKTIP INS TGFB3 SHH SATB1 ACTA1 MMP1 MAPK10 CD69 EPAS1 MADD FGFR1 CD40LG JUND IL1RN CDH1 GCLC RNF41 TOP2A VDAC1 DKK3 TNFRSF10D SOS1 CYP1A1 CCN4 GAL C1D AXL EZR CCND3 IRF7 FOXA1 TXNRD1 GFAP XAF1 XRCC6 DFFA ESR1 AKT1 PSME3 UGCG MYLK MCL1 TAB1 BMP6 CD8A PIK3CA GLI1 PRKCQ XIAP HMGB2 SNCA ATF3 BAG3 HDGF NEDD9 CHI3L1 MOB1A CIDEA ANXA1 IL31RA TMBIM4 NUDT6 GNLY JUN FEM1B CYCS MOAP1 VIM SNAI2 TF RARB HSP90B1 USP10 CXCR4 AIM2 NRAS AREL1 MMP14 CSE1L TP53BP1 BAK1 BCL10 CRADD CFL1 GSDMC SH3KBP1 APEX1 SERPINF1 UBE3A KMT2A PDCD6 PRDX1 SFRP5 SPHK1 HLA-G TIMP3 APC TNFRSF10C AHR EIF4G1 EIF4E CASP1 YWHAQ PRKCE CAPNS1 SEMA5A HLA-C HMGA1 PPP3R1 BCL2L1 FGFR3
